Paper: PMC13812456
Source: Rummagene, which extracts columns of genes from supplementary tables. Genes are given as human symbols even where the study used another organism, and not in the table's order.

Column: 41419_2026_9210_MOESM1_ESM.pdf-3-Gene
Genes (24): BDNF, CCL16, CCL24, CCL3, CCL5, CSF3, CXCL1, CXCL12, CXCL2, ENO1, FGF7, GAPDH, IGF1, IGFBP2, IGFBP4, IL10, IL12A, IL4, IL6, IRF4, MIF, PTTG1, TIMP2, TNFRSF11B

Column: 41419_2026_9210_MOESM1_ESM.pdf-7-Unnamed_0
Genes (6): CCL2, CXCL8, FGF2, IGF2, PIGF, TIMP1
